Paper: PMC5642637
Source: Rummagene, which extracts columns of genes from supplementary tables. Genes are given as human symbols even where the study used another organism, and not in the table's order.

Column: oncotarget-08-71292.nxml--Name_of_Target
Caption: as indirect targets. To help decipher miR-708-5p’s function in each cancer, Tables 1 and **2**  Indirect miR-708-5p targetsTNF-αCXCL1NFKBIAAKT-1Cyclin D1MMP-2EZH2BCL-2PARP-1E-cadherinMCAMFibronectin 1TRAILTMEM88BCL2A1BCL2L2PIK3IP1PHLDA3INPPL1MMP-9VEGFCCADM1CD117CD34OCT4ALDH1A2NANOG
Genes (21): BCL2A1, BCL2L2, INPPL1, MCAM, MMP9, NANOG, PHLDA3, VEGFC, CADM1, NFKBIA, ALDH1A2, PIK3IP1, EZH2, CD34, TNFSF10, MMP2, TMEM88, CXCL1, POU5F1, PARP1, KIT
